Paper: PMC9945998
Source: Rummagene, which extracts columns of genes from supplementary tables. Genes are given as human symbols even where the study used another organism, and not in the table's order.

Column: pnas.2214684120.sd05.xlsx-Dataset_S5-Dataset_S5_Antibodies_used_in_this_study_
Caption: Dataset S05 (XLSX)  Click here for additional data file
Genes (10): CD86 CDH1 ESR1 FOXA2 FOXO1 METTL3 MKI67 MUC1 PECAM1 PGR
